Paper: PMC7605436
Gene lists read by software from the paper's tables and supplementary files (Rummagene). Names were converted to human gene symbols, whatever the organism studied; row order is not kept.

Column: 41388_2020_1465_MOESM15_ESM.docx-0-Supplementary_Table_7_PCR_primer_sequences_for_ERBB_receptor_ligand_and_target_gene_expression_analysis_intron_spanning; 41388_2020_1465_MOESM15_ESM.docx-0-Supplementary_Table_7_PCR_primer_sequences_for_ERBB_receptor_ligand_and_target_gene_expression_analysis_intron_spanning_1
Caption: Supplementary Table 7: PCR primer sequences for ERBB receptor, ligand and target gene expression analysis (intron spanning)
Genes (10): EGFR, AREG, SOX9, ERBB3, ERBB4, KRT14, EREG, KRT6A, GAPDH, ERBB2
